Paper: PMC11063396
Gene lists read by software from the paper's tables and supplementary files (Rummagene). Names were converted to human gene symbols, whatever the organism studied; row order is not kept.

Column: mmc1.docx-1-Gene
Genes (5): CD86 CDH1 GAPDH IL6 NOS2
